Paper: PMC8457092
Source: Rummagene, which extracts columns of genes from supplementary tables. Genes are given as human symbols even where the study used another organism, and not in the table's order.

Column: GEPI-45-664-s002.xlsx-Table_S3-Unnamed_1
Caption: Clinical Chemistry (IFCC). A description of the UKB sample demographics is shown in Table **S1**  Supporting information  Click here for additional data file
Genes (236): OIT3, KLHL23, EZR, CYP19A1, EYA1, ACTG1, FGFR2, QKI, PFKFB4, PPP1R3B, CX3CR1, DAGLB, AHNAK, ZNF827, GK5, HNF1B, CFH, TNFSF10, MAP1S, MICA, PLA2G6, APOH, IRS1, AKNA, CDH6, DR1, GSTT2B, PTPN3, TM4SF4, KCNJ2, FAM13A, HSPA4, RPS21, NYNRIN, SLC22A3, SLC12A8, RNF213, BMF, ZC3H11B, PDX1, HP, ZNF76, CCND2, TRIB1, RBMS3, HLA-A, ABCB4, CFL2, TM4SF1, A1CF, NINJ1, JAZF1, PDE3A, FABP1, SERPINA1, LEKR1, ZNF16, AGPAT5, PSMG1, OSGIN1, ITPR2, LONRF1, CAPZA2, OPTC, KLF14, SMARCD2, PPP6R2, MTARC1, APOL3, CCDC77, ERLIN1, FAF1, FURIN, DMTN, JARID2, SOS2, HLA-B, PARD3, ABO, P2RX7, PEPD, VEGFA, PKN2, SLC33A1, FADS2, PCCB, GPAM, SLC9A4, DNMT3B, PPARG, NR1H4, E2F3, ARHGEF19, FRK, ZNF251, HPR, CD276, S1PR1, LIPC, CNOT1, TCF7L2, PLCE1, NIN, ARHGEF28, BCL2, HSD17B13, PTEN, SCUBE3, IL1RN, SOX4, HNF4A, TNPO1, MAF, PTCH1, RBMS2, SPTLC3, FOXN2, DLG5, CHEK2, CYFIP2, MTTP, MBNL1, KLF3, CYP4F2, SOX17, KLF10, ACTR3, PTBP1, PRR5L, MAST3, MACROD2, GLDC, NLRP3, TCEA2, MAFB, DHRS9, ARGLU1, LLGL2, IRF2BPL, ARL15, NCOR2, FUT2, ELF1, EEPD1, ATP8B1, HKDC1, TOR1B, ZC3H4, PIK3AP1, EVA1C, SOX9, FCGR3A, FOXN3, SHROOM3, ETV6, CCDC97, LEPR, RORA, SLC39A4, ANO5, NEDD4L, DMRT2, EYA2, MMP15, FIS1, PTTG1IP, PRSS3, HLA-DQB1, FLACC1, CCND1, TRIM5, SLC2A4, TP53, SH2B3, NRIP1, RFLNA, P2RY2, STRA8, ADH1C, LAMA4, PIGU, PAQR9, CTNND1, BOP1, EVA1A, FRMD8, RSPO3, ITGA1, EFCAB13, LRRFIP2, ABCB11, KRT78, PEX6, ANPEP, S1PR2, CITED2, HHIP, HLA-DQA1, DYNLRB2, CDK5RAP1, LUZP1, THBS1, DIP2B, COL4A2, GSDMD, SESN2, COL4A1, HMGA1, LIPA, PRKAG3, CDK6, PIK3R1, MLXIP, EXPH5, ARID1A, METTL27, UNC13D, MERTK, NFE2L3, ADAMTS7, L3MBTL3, CYP2A6, CDKN1A, MAP3K7CL, JAG1, COBLL1, EXOSC10, PNPLA3, MLXIPL, LCTL, ABCC2, SKI, HFE, EFNA5, EFHD1, PANX1

Column: GEPI-45-664-s002.xlsx-Table_S4-Unnamed_1
Caption: Clinical Chemistry (IFCC). A description of the UKB sample demographics is shown in Table **S1**  Supporting information  Click here for additional data file
Genes (268): ADRB2, ERLIN1, DLG5, MERTK, MAP3K14, EYA2, STAM, DNAJC13, KCNG2, SNX13, INHBC, STRBP, NINJ1, TRIB1, L2HGDH, ATP8B1, PGS1, TOR1B, SDCBP, PPARGC1A, CLEC4M, SOCS3, PDGFC, RCN3, VEGFA, ELF1, TRIM5, MTMR3, HLA-DQA2, GFOD1, ARHGEF19, GPR157, SAMD4A, KIF1B, PAX4, BCL2, PEPD, FBXO11, PNPLA3, FCHO2, PDE3A, EI24, ONECUT2, WDR41, PTAFR, CNNM1, TNFSF10, ZNF827, EPS8L3, LLGL1, CDH6, TP53, BAG3, KRT78, CTSH, ANO5, TMX2, FCGR3A, PNP, RGS6, FGF9, PTGES3, HLA-B, RAB21, HSPA12A, KPNA4, SPRY2, FCGR2B, HLA-DQA1, ZBTB46, HMCN2, CRHR1, SLC39A12, PKN2, CSF1R, TCF7L2, WDR91, ANKRD31, PTPRC, ZNF638, PARD3, KCNJ2, CCNE1, SPPL3, IRF2BPL, CCDC97, SH2B3, B4GALT1, ABCG8, APOH, SLC45A4, DYNLRB2, PPARG, SERPINA1, SYN2, PHLDA2, UBASH3B, SAPCD2, ATL1, KLF9, GOT1, MBNL1, FAM13A, TSPAN15, ARFGEF2, GAB2, SMG6, HKDC1, LEKR1, INSR, NLRP3, NCOR2, HABP2, ZC3H11B, RBPJ, RAB5B, P2RY2, HLA-DQB1, OBSCN, APOC1, TLE4, SHROOM3, ST3GAL4, PANX1, FGGY, ABCB1, CD14, SPTLC3, VGLL2, ATG7, THADA, SUFU, MAFB, HSD17B11, PTBP1, TMEM236, SRP54, ATXN1, TECPR1, MRC1, SCUBE3, HBS1L, PRAG1, RAB2A, HFE, MTARC1, COX16, GPAM, STK35, NR1H4, CEP112, ANPEP, LILRB5, GOT2, DENND2D, TM6SF2, RGL1, PDHB, MTTP, CCND2, BRD3OS, CHEK2, ABCB11, CLDN7, GAS6, EYA1, TTN, FOSL2, ST3GAL1, KLF12, COMMD7, SPC25, BDP1, EPRS1, RNF213, SLC39A8, WWC2, ZPR1, KEAP1, PPP1R3B, COPZ2, CACNA1S, CALCRL, CYP4F2, GSS, RSPO3, CACNB2, MTOR, TCF7L1, CUBN, ERAP2, EXOC6, EFHD1, NPAS2, BRCA1, C1GALT1, CD276, BMF, AKNA, ABCA1, SESN3, DIPK1A, DAB2, P4HA2, HTT, BACH1, FYCO1, COBLL1, APOL3, CFH, SHANK3, MCL1, SOX4, SH3TC1, CTLA4, SKIL, ARHGAP29, AP1B1, LLGL2, CNTN2, QTGAL, IRX3, PSMG1, KIF27, HAAO, PDX1, GCKR, CIITA, L3MBTL3, TSBP1, DUSP6, PTPRJ, ZC3H18, HACD1, HSD17B13, SNX24, COPRS, TASOR2, MMP15, TRPM7, MLLT10, IRS1, CCDC125, NEDD4L, FCHSD2, ELL, CLEC16A, AKAP13, FAM133B, LEPR, RASIP1, FRK, ARHGEF33, CACNG1, TSPAN9, INPP5F, CARS2, HMGXB3, GSDMD, IL38, ABO, PTCH1, HPR, PTPRR, CSF1, LIPC, MLXIP, NCEH1

Column: GEPI-45-664-s002.xlsx-Table_S5-Unnamed_1
Caption: Clinical Chemistry (IFCC). A description of the UKB sample demographics is shown in Table **S1**  Supporting information  Click here for additional data file
Genes (6): APOE, PNPLA3, TOR1B, GPAM, MAU2, MTARC1

Column: GEPI-45-664-s002.xlsx-Table_S6-Unnamed_1
Caption: Clinical Chemistry (IFCC). A description of the UKB sample demographics is shown in Table **S1**  Supporting information  Click here for additional data file
Genes (10): GCKR, TOR1B, ERLIN1, MAU2, AKNA, GPAM, NECTIN2, INSR, MTARC1, PNPLA3

Column: GEPI-45-664-s002.xlsx-Table_S7-Unnamed_1
Caption: Clinical Chemistry (IFCC). A description of the UKB sample demographics is shown in Table **S1**  Supporting information  Click here for additional data file
Genes (175): SHROOM3, MACROD2, EFHD1, PEX6, LUZP1, CFH, RNF213, LRRFIP2, PNPLA3, EZR, MTARC1, MERTK, SH2B3, PPP6R2, HLA-B, RORA, TOR1B, ADAMTS7, CHEK2, RFLNA, ZNF827, RSPO3, CYFIP2, THBS1, ARID1A, ELF1, FRK, MLXIP, ANO5, MLXIPL, HNF4A, SKI, NINJ1, CNOT1, AKNA, TRIM5, ABCB11, NIN, OIT3, FUT2, PANX1, LLGL2, FGFR2, GPAM, DMTN, SCUBE3, PTBP1, E2F3, MAST3, DNMT3B, EFNA5, ANPEP, AHNAK, PFKFB4, CCND2, CYP4F2, NR1H4, PCCB, PKN2, PEPD, SLC9A4, PIK3AP1, TCF7L2, CDKN1A, COL4A1, ARHGEF28, FURIN, ACTG1, UNC13D, FRMD8, DAGLB, KLF3, SLC39A4, GK5, CCDC97, HSD17B13, GSTT2B, PLA2G6, TM4SF4, MMP15, LIPA, APOL3, S1PR2, CFL2, ARGLU1, NCOR2, VEGFA, RBMS3, MBNL1, EFCAB13, ERLIN1, DHRS9, GSDMD, SLC2A4, SOS2, BCL2, FLACC1, MTTP, CYP19A1, APOH, HPR, LIPC, ACTR3, PTCH1, SMARCD2, EYA2, ZNF76, ZNF251, ITGA1, FADS2, NRIP1, CDK6, PTTG1IP, FOXN3, HLA-DQB1, PLCE1, AGPAT5, METTL27, L3MBTL3, CAPZA2, TP53, NYNRIN, ARL15, DIP2B, DLG5, PPARG, KLF10, PARD3, HLA-A, TCEA2, SERPINA1, MAP1S, PDE3A, HNF1B, HKDC1, ABO, HFE, CDK5RAP1, RBMS2, ABCC2, SLC12A8, CD276, STRA8, FIS1, SLC33A1, COL4A2, BMF, PRR5L, OSGIN1, ZC3H4, FAM13A, PIGU, NLRP3, ATP8B1, BOP1, CYP2A6, FABP1, CCDC77, EXPH5, IL1RN, EVA1A, P2RY2, HSPA4, SLC22A3, ABCB4, A1CF, JARID2, FOXN2, FAF1, EXOSC10, PRKAG3, HHIP, JAG1, LAMA4, EVA1C

Column: GEPI-45-664-s002.xlsx-Table_S8-Unnamed_1
Caption: Clinical Chemistry (IFCC). A description of the UKB sample demographics is shown in Table **S1**  Supporting information  Click here for additional data file
Genes (195): ATXN1, SUFU, TMX2, KEAP1, COBLL1, ELL, L3MBTL3, EI24, TM6SF2, CNNM1, MLLT10, INSR, PNP, CUBN, QTGAL, RCN3, C1GALT1, ANO5, ZNF638, CACNG1, HKDC1, GSS, CIITA, LIPC, ST3GAL4, KCNG2, ARHGAP29, PTGES3, PRAG1, PEPD, ABCA1, OBSCN, ERLIN1, FAM133B, EXOC6, CHEK2, AKAP13, HSD17B13, TRPM7, KIF27, P2RY2, HMCN2, WDR41, SDCBP, MCL1, KIF1B, SNX24, FCHO2, MERTK, CCDC125, MAP3K14, ZC3H18, NLRP3, ABO, GAB2, CACNB2, TLE4, CD276, TCF7L2, L2HGDH, EFHD1, ST3GAL1, ZBTB46, RGL1, PDE3A, DAB2, TCF7L1, AP1B1, SAPCD2, NPAS2, ARHGEF33, TECPR1, WWC2, HSPA12A, INHBC, LLGL2, HACD1, PNPLA3, SLC45A4, DIPK1A, DLG5, RASIP1, ERAP2, TASOR2, PPARG, INPP5F, BRCA1, PTCH1, CLEC4M, PTPRC, MTARC1, EYA2, TP53, CEP112, CNTN2, GOT2, CSF1, CCDC97, HMGXB3, FCGR2B, EPRS1, MRC1, TMEM236, SMG6, SNX13, APOC1, FOSL2, TSPAN9, HPR, SH2B3, MTTP, ATL1, HSD17B11, PTBP1, RGS6, PGS1, ABCG8, LILRB5, APOL3, SPPL3, TSBP1, SHROOM3, B4GALT1, MTMR3, DNAJC13, CACNA1S, ABCB11, FCHSD2, CARS2, ONECUT2, APOH, PANX1, HLA-DQB1, GOT1, NINJ1, WDR91, P4HA2, BCL2, CTSH, SH3TC1, DENND2D, VEGFA, AKNA, SAMD4A, BAG3, GSDMD, SPC25, FRK, RAB5B, CALCRL, PARD3, CCND2, ELF1, BRD3OS, CLEC16A, TOR1B, COMMD7, STRBP, NR1H4, MBNL1, PTPRJ, MLXIP, SERPINA1, TRIM5, CFH, GPAM, GAS6, LLGL1, FAM13A, ATP8B1, RNF213, CSF1R, MTOR, STK35, ATG7, TTN, SLC39A12, SLC39A8, PKN2, RSPO3, ZNF827, HTT, GCKR, PTAFR, CD14, SKIL, RAB21, STAM, ZPR1, FYCO1, HFE, THADA, PTPRR, ANPEP, ABCB1
